Paper: PMC9644813
Gene lists read by software from the paper's tables and supplementary files (Rummagene). Names were converted to human gene symbols, whatever the organism studied; row order is not kept.

Column: fimmu-13-1008146.nxml--Genes
Caption: model for UC. Coefficients of the cuproptosis-related genes in this model are presented in **Table 3**  Coefficients of the cuproptosis-related genes in modleATP7BDBTDLATDLDHFDX1LIASPDHA1PDHB
Genes (8): DLD, DLAT, FDX1, PDHB, LIAS, PDHA1, DBT, ATP7B
